Paper: PMC6337816
Gene lists read by software from the paper's tables and supplementary files (Rummagene). Names were converted to human gene symbols, whatever the organism studied; row order is not kept.

Column: 12885_2018_Article_5239.nxml--Gene_name
Caption: Takara Reverse Transcription Kit (Takara, Japan). Then, qPCR reactions were performed as described previously [**1**]  Sequences of used qPCR primersPDPNEZRMSNRDXMMP1MMP2MMP3MMP7MMP9MMP13SNAI1TWIST1RHOAPTK2PXNVIM18S rRNA
Genes (16): MMP13, PTK2, PDPN, EZR, TWIST1, SNAI1, PXN, RDX, MMP7, MMP2, MMP3, MSN, MMP1, MMP9, RHOA, VIM
